Source: Rummagene, which extracts columns of genes from supplementary tables. Genes are given as human symbols even where the study used another organism, and not in the table's order.

Genes (22): CBFB CEBPA EBF1 EP300 ERG EZH2 FOXP3 HDAC4 HNF4A KLF11 KLF2 KLF4 NRL RB1 SMAD2 SMAD4 SNAI1 SOX11 SOX2 TCF7L2 TP53 YAP1
Column: CJP2-9-165-s003.xlsx-Table_S6-The_activation_of_EP300_by_F11R_leads_to_EMT_and_acts_as_a_prognostic_factor_in_triple-negative_breast_cancers
Caption: gene among all the transcription factors, with a Spearman's correlation >±0.3 (supplementary material, Table **S6**)  Table S6. Regulators of EMT signalling involved in F11R  Click here for additional data file

Paper: PMC10073929
